Paper: PMC5614967
Gene lists read by software from the paper's tables and supplementary files (Rummagene). Names were converted to human gene symbols, whatever the organism studied; row order is not kept.

Column: fmed-04-00153.nxml--Genes
Caption: significant: TOX, EED, and LCP2 were upregulated in late-stage CTCL, while ATXN7, CHD1, HUNK, TP6**3**  Genes with statistically significant differences in expression both between ≤2008 early-stage (≤IIA) vs. mid- and late-stage (≥IIB) formalin-fixed paraffin-embedded (FFPE) cutaneous T-cell lymphoma (CTCL) samples (left panel) and between ≤2008 stage I vs. stage IV FFPE CTCL samples (right panel)LCP2TOXJUNBEEDATXN7KITTP63CHD1HUNKLTBP4HDAC2OTUB2
Genes (12): TOX JUNB HDAC2 TP63 OTUB2 EED KIT ATXN7 LTBP4 CHD1 LCP2 HUNK
